Gene lists read by software from the paper's tables and supplementary files (Rummagene). Names were converted to human gene symbols, whatever the organism studied; row order is not kept.

Genes (6): ATP5PF, F2, F3, F5, F7, F8
Column: sensors-25-06602.nxml-Table_1-Number; sensors-25-06602.nxml-Table_2-Number

Paper: PMC12608764
